Gene lists read by software from the paper's tables and supplementary files (Rummagene). Names were converted to human gene symbols, whatever the organism studied; row order is not kept.

Genes (318): A1BG, A2M, ABI3BP, ACE, ACTB, ADAM28, ADAMTS13, ADIPOQ, AFM, AGT, AHSG, ALB, ALCAM, ALDOB, AMBP, ANGPT1, ANPEP, AOC3, APCS, APMAP, APOA1, APOA2, APOA4, APOA5, APOB, APOC1, APOC3, APOD, APOH, APOL2, APOL3, APOM, APOO, ARL2, ATAD2, ATRN, AZGP1, BCHE, BMP2, BMP4, BTD, C18orf63, C1QA, C1QB, C1QC, C1R, C1RL, C1S, C2, C3, C4A, C4B, C4BPA, C4BPB, C5, C6, C7, C8G, C9, CADM1, CALM3, CAMP, CCDC175, CCL1, CCL13, CCL21, CCL23, CCL24, CCL26, CCL8, CD14, CD163, CD4, CD44, CD46, CD59, CD5L, CD70, CDH13, CDH5, CDHR2, CENPE, CES2, CETP, CFB, CFD, CFHR1, CFHR2, CFHR5, CFI, CFP, CHL1, CLEC3B, CLU, CNDP1, COLEC11, CP, CPB2, CPN1, CPN2, CR1L, CRP, CRTAC1, CSF1R, CSF3, CST3, CST6, CTBS, CTHRC1, CTSS, CXCL14, CXCL17, DBH, DCN, DCXR, DPP4, DYNC1H1, ECHS1, ECM1, EDA, EFEMP1, ENO2, ENPP2, EPHA2, EPHX1, ERN1, F10, F11, F12, F13B, F2, F7, F9, FABP4, FBLN1, FCGBP, FCGR3A, FCN2, FCN3, FETUB, FGA, FGB, FGF1, FGG, FN1, FUCA1, GALE, GAS6, GC, GDA, GGH, GLIPR2, GLUD1, GP1BA, GP5, GPBP1, GPLD1, GPT, GPX3, GSN, GUF1, GUSB, HABP2, HBA1, HBD, HBG1, HGF, HGFAC, HP, HPR, HRG, HSP90B1, HSPA5, HSPG2, ICAM1, ICAM2, ICAM3, ICOSLG, IFNW1, IGF1, IGF2, IGFALS, IGFBP2, IGFBP3, IGFBP4, IGL, IGLL1, IL1RAP, IL1RN, IL25, IL3, IL34, IL36A, IL36B, INHBC, INPP5D, ITIH1, ITIH2, ITIH3, ITIH4, JCHAIN, KITLG, KL, KLK5, KLKB1, KNG1, KRT1, KRT10, KRT14, KRT2, KRT6A, KRT86, KRT9, L1TD1, LAMP2, LBP, LCAT, LCN2, LCP1, LGALS3BP, LIPG, LPA, LTA, LUM, LYVE1, MAN1A1, MASP1, MASP2, MBL2, MCAM, MINPP1, MMP1, MMP10, MMP9, MMRN1, MSN, MST1, NEXN, NRP1, OLR1, ORM1, OSM, PCYOX1, PENK, PEPD, PF4V1, PFN1, PGLYRP2, PI16, PIGR, PLAT, PLEKHH1, PLG, PLTP, PNOC, PON1, PON3, PPBP, PPIA, PRDX2, PRG4, PROC, PROCR, PROS1, PROZ, PRTN3, PTGDS, QSOX1, RARRES2, RBP4, RENBP, RNASE3, RNLS, RPS6KA3, S100A12, S100A8, S100A9, SAA1, SAA2, SAA4, SELENOP, SERPINA1, SERPINA10, SERPINA3, SERPINA4, SERPINA5, SERPINA6, SERPINA7, SERPIND1, SERPINF1, SERPING1, SFN, SHBG, SPARC, SPARCL1, SPP2, ST3GAL6, STXBP5, SYNPO2, TAT, TF, TFRC, TGFBI, THBS1, THBS4, TIMP1, TMEM198, TNC, TNNT3, TNS3, TNXB, TTR, VASN, VIL1, VWF, YBX1, ZGRF1, ZNF814
Column: mmc13.xlsx-Sheet_1-Table_S13_List_of_DEPs_identified_by_antibody_arrays_and_DIA-MS
Caption: Supplemental Table S13

Genes (18): A2M, ANPEP, APOC1, C4BPA, CLU, CPB2, FBLN1, FUCA1, HSPG2, ICAM2, IGFBP2, LGALS3BP, LUM, NRP1, PPBP, SERPINA1, SERPIND1, VWF
Column: mmc18.xlsx-Sheet1-Unnamed_1
Caption: Supplemental Table S18

Genes (670): A1BG, A2M, ABI3BP, ACE, ACE2, ACTB, ADA, ADAM12, ADAM28, ADAM8, ADAMTS13, ADAMTSL4, ADH7, ADIPOQ, ADM, AFM, AFP, AGT, AHR, AHSG, ALB, ALCAM, ALDH3A1, ALDOB, AMACR, AMBP, ANG, ANGPT1, ANGPT2, ANGPTL2, ANPEP, ANXA2, AOC3, APCS, APLN, APMAP, APOA1, APOA2, APOA4, APOA5, APOB, APOC1, APOC2, APOC3, APOC4, APOD, APOE, APOF, APOH, APOL1, APOL2, APOL3, APOL5, APOM, APOO, AREG, ARL2, ATAD2, ATRN, AVP, AXL, AZGP1, B2M, BCHE, BCL2, BCR, BDNF, BGLAP, BLVRB, BMP2, BMP4, BMP7, BSG, BTD, C18orf63, C1QA, C1QB, C1QC, C1R, C1RL, C1S, C2, C3, C3AR1, C4A, C4B, C4BPA, C4BPB, C5, C5AR1, C6, C7, C8A, C8B, C8G, C9, CA1, CADM1, CALCA, CALM3, CAMP, CASP3, CAT, CCDC175, CCHCR1, CCL1, CCL11, CCL13, CCL16, CCL17, CCL18, CCL19, CCL2, CCL20, CCL21, CCL22, CCL23, CCL24, CCL25, CCL26, CCL27, CCL28, CCL3, CCL3L1, CCL4, CCL4L2, CCL5, CCL7, CCL8, CCN2, CD14, CD163, CD200, CD24, CD276, CD4, CD40, CD40LG, CD44, CD46, CD58, CD59, CD5L, CD70, CD79A, CD8A, CDH1, CDH13, CDH5, CDHR2, CEACAM3, CELA1, CENPE, CES2, CETP, CFB, CFD, CFH, CFHR1, CFHR2, CFHR4, CFHR5, CFI, CFP, CGB2, CHGA, CHI3L1, CHL1, CIC, CLEC3B, CLU, CNDP1, COL1A1, COLEC11, COMP, CORT, CP, CPB2, CPN1, CPN2, CR1, CR1L, CRH, CRP, CRTAC1, CSF1, CSF1R, CSF2, CSF3, CST3, CST6, CSTB, CTBS, CTHRC1, CTNNB1, CTSD, CTSG, CTSS, CX3CL1, CXCL1, CXCL10, CXCL11, CXCL12, CXCL13, CXCL14, CXCL16, CXCL17, CXCL5, CXCL8, CXCL9, CXCR3, DBH, DBI, DCN, DCXR, DDX55, DEFB4B, DKK1, DPP4, DSP, DYNC1H1, ECHS1, ECM1, EDA, EDN1, EFEMP1, EFNA2, EGF, EGFR, ENG, ENO2, ENPP2, EPHA1, EPHA2, EPHX1, EPO, ERBB3, ERN1, F10, F11, F12, F13A1, F13B, F2, F3, F5, F7, F8, F9, FABP3, FABP4, FAS, FASLG, FBLN1, FCAR, FCGBP, FCGR3A, FCN2, FCN3, FETUB, FGA, FGB, FGF1, FGF19, FGF2, FGF21, FGF23, FGG, FLT1, FN1, FST, FTO, FUCA1, GALE, GAS6, GC, GDA, GDF15, GGH, GGT5, GHRL, GLIPR2, GLUD1, GOT2, GP1BA, GP5, GP6, GPBP1, GPC3, GPI, GPLD1, GPT, GPX3, GRN, GSN, GSR, GUF1, GUSB, H2AC4, H4C1, HABP2, HAMP, HBA1, HBB, HBD, HBE1, HBG1, HCRT, HEXB, HGF, HGFAC, HIF1A, HLA-G, HMGB1, HMOX1, HP, HPGDS, HPR, HPSE, HPX, HRG, HSP90AA1, HSP90B1, HSPA4, HSPA5, HSPG2, ICAM1, ICAM2, ICAM3, ICOSLG, IFNA1, IFNG, IFNK, IFNL1, IFNL2, IFNL3, IFNW1, IGF1, IGF2, IGFALS, IGFBP1, IGFBP2, IGFBP3, IGFBP4, IGFBP6, IGL, IGLL1, IL10, IL11, IL12A, IL12B, IL13, IL15, IL15RA, IL16, IL17A, IL17B, IL17C, IL17D, IL17F, IL18, IL19, IL1A, IL1B, IL1RAP, IL1RN, IL2, IL20, IL21, IL22, IL23A, IL24, IL25, IL26, IL27, IL2RA, IL3, IL31, IL32, IL33, IL34, IL36A, IL36B, IL36G, IL36RN, IL37, IL38, IL4, IL5, IL6, IL6R, IL7, IL9, INHBA, INHBC, INPP5D, IRS1, ITGAM, ITGAX, ITGB1, ITGB2, ITGB3, ITIH1, ITIH2, ITIH3, ITIH4, ITLN1, ITPR2, JCHAIN, KDR, KITLG, KL, KLK1, KLK10, KLK13, KLK5, KLK6, KLK8, KLKB1, KNG1, KRT1, KRT10, KRT14, KRT16, KRT19, KRT2, KRT6A, KRT86, KRT9, L1TD1, LAMP2, LAP3, LASP1, LBP, LCAT, LCN2, LCP1, LDHB, LDLR, LEFTY2, LEP, LGALS3, LGALS3BP, LIF, LIPG, LMAN2, LMNB1, LOC102724971, LPA, LRG1, LRRFIP1, LTA, LTB, LTF, LUM, LYVE1, MAGEA4, MAN1A1, MAP1LC3B, MAPT, MASP1, MASP2, MBL2, MCAM, MCM3, MCM4, MCM6, MDK, MDM2, MGP, MIA, MICA, MIF, MINPP1, MKI67, MMP1, MMP10, MMP2, MMP3, MMP7, MMP8, MMP9, MMRN1, MMRN2, MPG, MPO, MSN, MST1, MUC6, NAMPT, NBR1, NCAM1, NEXN, NGF, NGFR, NID2, NOS3, NPPA, NPY, NQO1, NRP1, NT5C2, NTF3, NTS, OGA, OLR1, ORM1, ORM2, OSM, OTOR, PAGE5, PAPPA, PCOLCE, PCSK9, PCYOX1, PDCD1, PDGFA, PDGFB, PDGFC, PDGFD, PDIA3, PECAM1, PEG10, PENK, PEPD, PF4, PF4V1, PFN1, PGF, PGLYRP2, PI16, PI3, PIGR, PLAT, PLAU, PLEKHH1, PLG, PLTP, PNOC, PON1, PON3, POSTN, PPBP, PPIA, PRDX2, PRDX3, PRDX5, PRG4, PRL, PROC, PROCR, PROS1, PROZ, PRTN3, PTGDS, PTH, PTX3, PZP, QSOX1, RARRES2, RBP1, RBP4, RCOR3, REN, RENBP, RETN, RNASE3, RNLS, ROBO1, RPS6KA3, S100A12, S100A8, S100A9, S100B, SAA1, SAA2, SAA4, SCUBE1, SDC1, SELE, SELENOP, SELL, SELP, SERPINA1, SERPINA10, SERPINA12, SERPINA3, SERPINA4, SERPINA5, SERPINA6, SERPINA7, SERPINB2, SERPINB3, SERPINB8, SERPINC1, SERPIND1, SERPINE1, SERPINF1, SERPINF2, SERPING1, SFN, SHBG, SOD1, SOD2, SPARC, SPARCL1, SPINK1, SPP1, SPP2, ST3GAL6, STK4, STXBP5, SYNPO2, TAT, TERT, TF, TFRC, TGFA, TGFB1, TGFBI, TGM2, THBD, THBS1, THBS4, TIMP1, TIMP2, TMEM198, TNC, TNF, TNFRSF11B, TNFRSF1A, TNFRSF1B, TNFRSF8, TNFSF10, TNFSF11, TNFSF12, TNFSF13, TNFSF13B, TNFSF18, TNFSF4, TNFSF8, TNFSF9, TNNI3, TNNT2, TNNT3, TNS3, TNXB, TOR2A, TP53, TPO, TTR, TXN, TYMP, TYRP1, UTRN, VASN, VCAM1, VEGFA, VEGFC, VIL1, VIM, VTCN1, VTN, VWF, XCL1, XCL2, XRCC5, YBX1, ZGRF1, ZNF814
Column: mmc10.xlsx-discovery_cohort-Table_S10_List_of_all_proteins_detected_in_the_discovery_cohort
Caption: Supplemental Table S10

Genes (515): A2M, ACE, ACE2, ADA, ADAM12, ADAM28, ADAM8, ADAMTS13, ADH7, ADIPOQ, ADM, AFP, AHR, AHSG, ALB, ALDH3A1, ANG, ANGPT1, ANGPT2, ANGPTL2, ANXA2, AOC3, APCS, APLN, APOA1, APOA2, APOA4, APOA5, APOB, APOC2, APOC3, APOC4, APOD, APOE, APOF, APOH, APOL1, APOL2, APOL3, APOL5, APOM, APOO, AREG, ARL2, ATAD2, AVP, AXL, AZGP1, B2M, BCHE, BCL2, BDNF, BGLAP, BMP2, BMP4, BMP7, BSG, BTD, C1QB, C1QC, C1R, C1S, C2, C3, C3AR1, C4A, C4B, C4BPA, C5, C5AR1, C6, C7, C8A, C8B, C8G, C9, CALCA, CALM3, CAMP, CASP3, CAT, CCHCR1, CCL1, CCL11, CCL13, CCL16, CCL17, CCL18, CCL19, CCL2, CCL20, CCL21, CCL22, CCL23, CCL24, CCL25, CCL26, CCL27, CCL28, CCL3, CCL3L1, CCL4, CCL4L2, CCL5, CCL7, CCL8, CCN2, CD163, CD200, CD24, CD276, CD4, CD40, CD40LG, CD44, CD46, CD58, CD59, CD5L, CD70, CD79A, CD8A, CDH1, CEACAM3, CELA1, CES2, CETP, CFB, CFD, CFH, CFHR1, CFHR2, CFHR4, CFHR5, CFI, CFP, CGB2, CHGA, CHI3L1, CIC, CLU, COL1A1, COMP, CORT, CPB2, CR1, CR1L, CRH, CRP, CSF1, CSF2, CSF3, CSTB, CTHRC1, CTNNB1, CTSD, CTSG, CTSS, CX3CL1, CXCL1, CXCL10, CXCL11, CXCL12, CXCL13, CXCL14, CXCL16, CXCL17, CXCL5, CXCL8, CXCL9, CXCR3, DBH, DBI, DCN, DCXR, DEFB4B, DKK1, DPP4, DSP, ECHS1, EDA, EDN1, EFNA2, EGF, EGFR, ENG, ENO2, EPHA1, EPHA2, EPHX1, EPO, ERBB3, F10, F11, F12, F13A1, F13B, F2, F3, F5, F8, FABP3, FABP4, FAS, FASLG, FCAR, FCN3, FGA, FGB, FGF1, FGF19, FGF2, FGF21, FGF23, FGG, FLT1, FN1, FST, GAS6, GC, GDA, GDF15, GGT5, GHRL, GLUD1, GOT2, GP6, GPBP1, GPC3, GPI, GPT, GPX3, GRN, GSN, GSR, GUSB, HAMP, HBD, HCRT, HEXB, HGF, HIF1A, HLA-G, HMGB1, HMOX1, HP, HPGDS, HPSE, HPX, HSP90AA1, HSPA4, ICAM1, ICAM3, IFNA1, IFNG, IFNK, IFNL1, IFNL2, IFNL3, IFNW1, IGF1, IGF2, IGFBP1, IGFBP2, IGFBP3, IGFBP4, IL10, IL11, IL12A, IL12B, IL13, IL15, IL15RA, IL16, IL17A, IL17B, IL17C, IL17D, IL17F, IL18, IL19, IL1A, IL1B, IL1RN, IL2, IL20, IL21, IL22, IL23A, IL24, IL25, IL26, IL27, IL2RA, IL3, IL31, IL32, IL33, IL34, IL36A, IL36B, IL36G, IL36RN, IL37, IL38, IL4, IL5, IL6, IL6R, IL7, IL9, INHBA, INPP5D, IRS1, ITGAM, ITGAX, ITGB1, ITGB2, ITGB3, ITIH4, ITLN1, KDR, KITLG, KL, KLK1, KLK10, KLK13, KLK5, KLK6, KLK8, KLKB1, KRT1, KRT16, KRT19, LAP3, LASP1, LBP, LCN2, LDLR, LEP, LGALS3, LGALS3BP, LIF, LIPG, LMNB1, LPA, LRRFIP1, LTA, LTB, LTF, MAGEA4, MAP1LC3B, MAPT, MBL2, MCM3, MCM4, MCM6, MDK, MDM2, MGP, MIA, MICA, MIF, MKI67, MMP1, MMP10, MMP2, MMP3, MMP7, MMP8, MMP9, MPG, MPO, MUC6, NAMPT, NBR1, NCAM1, NEXN, NGF, NGFR, NID2, NOS3, NPPA, NPY, NQO1, NT5C2, NTF3, NTS, OGA, OLR1, ORM1, OSM, OTOR, PAGE5, PAPPA, PCSK9, PDCD1, PDGFA, PDGFB, PDGFC, PDGFD, PDIA3, PECAM1, PEG10, PENK, PEPD, PF4, PFN1, PGF, PI3, PIGR, PLAT, PLAU, PLG, PNOC, PON1, POSTN, PPBP, PPIA, PRDX2, PRDX3, PRDX5, PRL, PROCR, PRTN3, PTGDS, PTH, PTX3, RBP1, RBP4, RCOR3, REN, RENBP, RETN, RNASE3, RNLS, ROBO1, S100A12, S100A8, S100A9, S100B, SCUBE1, SDC1, SELE, SELL, SELP, SERPINA1, SERPINA12, SERPINA3, SERPINA4, SERPINA7, SERPINB2, SERPINB3, SERPINB8, SERPINC1, SERPINE1, SERPINF1, SERPINF2, SFN, SHBG, SOD1, SOD2, SPINK1, SPP1, STK4, SYNPO2, TAT, TEAD1, TERT, TF, TGFA, TGFB1, TGM2, THBD, THBS1, TIMP1, TIMP2, TNC, TNF, TNFRSF11B, TNFRSF1A, TNFRSF1B, TNFRSF8, TNFSF10, TNFSF11, TNFSF12, TNFSF13, TNFSF13B, TNFSF18, TNFSF4, TNFSF8, TNFSF9, TNNI3, TNNT2, TNNT3, TNS3, TOR2A, TP53, TPO, TTR, TXN, TYMP, TYRP1, VCAM1, VEGFA, VEGFC, VIL1, VIM, VTCN1, VTN, VWF, XCL1, XCL2, XRCC5, YBX1
Column: mmc10.xlsx-discovery_cohort-Unnamed_2
Caption: Supplemental Table S10

Genes (274): A1BG, A2M, ABI3BP, ACTB, ADAMTS13, ADAMTSL4, ADIPOQ, AFM, AGT, AHSG, ALB, ALCAM, ALDOB, AMACR, AMBP, ANPEP, AOC3, APCS, APMAP, APOA1, APOA2, APOA4, APOB, APOC1, APOC2, APOC3, APOC4, APOD, APOE, APOF, APOH, APOL1, APOM, ATRN, AZGP1, BCHE, BLVRB, BTD, C18orf63, C1QA, C1QB, C1QC, C1R, C1RL, C1S, C2, C3, C4A, C4B, C4BPA, C4BPB, C5, C6, C7, C8A, C8B, C8G, C9, CA1, CADM1, CAMP, CCDC175, CD14, CD163, CD44, CD5L, CDH1, CDH13, CDH5, CDHR2, CENPE, CETP, CFB, CFD, CFH, CFHR1, CFHR2, CFI, CFP, CHL1, CLEC3B, CLU, CNDP1, COLEC11, COMP, CP, CPB2, CPN1, CPN2, CRP, CRTAC1, CSF1R, CST3, CST6, CTBS, DBH, DDX55, DPP4, DYNC1H1, ECM1, EFEMP1, ENPP2, ERN1, F10, F11, F12, F13A1, F13B, F2, F5, F7, F9, FBLN1, FCGBP, FCGR3A, FCN2, FCN3, FETUB, FGA, FGB, FGG, FN1, FTO, FUCA1, GALE, GC, GGH, GLIPR2, GP1BA, GP5, GPLD1, GPX3, GSN, GUF1, H2AC4, H4C1, HABP2, HBA1, HBB, HBD, HBE1, HBG1, HGFAC, HP, HPR, HPX, HRG, HSP90B1, HSPA5, HSPG2, ICAM1, ICAM2, ICOSLG, IGF1, IGF2, IGFALS, IGFBP2, IGFBP3, IGFBP4, IGFBP6, IGL, IGLL1, IL1RAP, INHBC, ITIH1, ITIH2, ITIH3, ITIH4, ITPR2, JCHAIN, KLKB1, KNG1, KRT1, KRT10, KRT14, KRT2, KRT6A, KRT86, KRT9, L1TD1, LAMP2, LBP, LCAT, LCP1, LDHB, LEFTY2, LGALS3BP, LMAN2, LOC102724971, LPA, LRG1, LTF, LUM, LYVE1, MAN1A1, MASP1, MASP2, MBL2, MCAM, MINPP1, MMRN1, MMRN2, MSN, MST1, NRP1, ORM1, ORM2, PCOLCE, PCYOX1, PEPD, PF4V1, PFN1, PGLYRP2, PI16, PIGR, PLEKHH1, PLG, PLTP, PON1, PON3, PPBP, PRDX2, PRG4, PROC, PROCR, PROS1, PROZ, PTGDS, PZP, QSOX1, RARRES2, RBP4, RPS6KA3, S100A8, S100A9, SAA1, SAA2, SAA4, SELENOP, SELL, SERPINA1, SERPINA10, SERPINA3, SERPINA4, SERPINA5, SERPINA6, SERPINA7, SERPINC1, SERPIND1, SERPINF1, SERPINF2, SERPING1, SHBG, SPARC, SPARCL1, SPP2, ST3GAL6, STXBP5, TF, TFRC, TGFBI, THBS1, THBS4, TIMP1, TMEM198, TNXB, TTR, UTRN, VASN, VCAM1, VTN, VWF, ZGRF1, ZNF814
Column: mmc10.xlsx-discovery_cohort-Unnamed_4
Caption: Supplemental Table S10

Genes (406): A1BG, A2M, ABHD14B, ABI3BP, ACTN1, ACTR2, ACY1, ADA2, ADAMTS13, ADAMTSL4, ADIPOQ, AFM, AGT, AHCY, AHSG, ALAD, ALB, ALCAM, ALDH1A1, ALDOA, ALDOB, ALDOC, AMACR, AMBP, ANPEP, ANXA1, ANXA11, ANXA3, ANXA4, ANXA5, ANXA6, AOC3, APCS, APMAP, APOA1, APOA2, APOA4, APOB, APOC1, APOC2, APOC3, APOC4, APOD, APOE, APOF, APOH, APOL1, APOM, ARHGDIA, ARR3, ATP5F1A, ATRN, AZGP1, B2M, BCHE, BLVRB, BRME1, BTD, C18orf63, C1QA, C1QB, C1QC, C1R, C1RL, C1S, C2, C3, C4A, C4B, C4BPA, C4BPB, C5, C6, C7, C8A, C8B, C8G, C9, CA1, CA2, CADM1, CALR, CAMP, CAT, CCDC175, CCDC97, CCL14, CD109, CD14, CD163, CD44, CD5L, CDC42, CDH1, CDH13, CDH5, CDHR2, CENPE, CETP, CFB, CFD, CFH, CFHR1, CFHR2, CFHR4, CFI, CFL1, CFP, CHL1, CLEC3B, CLIC1, CLU, CNDP1, COL1A2, COL6A1, COLEC10, COLEC11, COMP, CP, CPB2, CPN1, CPN2, CRP, CRTAC1, CSF1R, CST3, CST6, CTBS, CTSB, CTSD, DBH, DCD, DDX55, DNAJC3, DPEP2, DPP4, DSC2, DSG2, DYNC1H1, ECM1, EFEMP1, ENO1, ENPP2, ERN1, ESD, F10, F11, F12, F13A1, F13B, F2, F5, F7, F9, FBLN1, FCGBP, FCGR3A, FCN2, FCN3, FETUB, FGA, FGB, FGG, FLNA, FN1, FOXA1, FTO, FUCA1, G6PD, GALE, GANAB, GAPDH, GC, GDI2, GGH, GLIPR2, GP1BA, GP5, GPLD1, GPX3, GSN, GSTP1, GUF1, H4C1, HABP2, HAPLN3, HBA1, HBB, HBD, HBE1, HBG1, HGFAC, HLA-A, HNRNPA1, HNRNPA2B1, HNRNPH1, HNRNPK, HP, HPR, HPX, HRG, HSP90AA1, HSP90B1, HSPA5, HSPA8, HSPA9, HSPG2, HYOU1, ICAM1, ICAM2, ICOSLG, IGF1, IGF2, IGFALS, IGFBP2, IGFBP3, IGFBP4, IGFBP6, IGL, IGLL1, IL1RAP, INHBC, ITIH1, ITIH2, ITIH3, ITIH4, ITPR2, JCHAIN, KLKB1, KNG1, KRT1, KRT10, KRT14, KRT16, KRT2, KRT5, KRT6A, KRT6B, KRT9, L1TD1, LAMP2, LBP, LCAT, LCN2, LCP1, LDHA, LDHB, LGALS1, LGALS3BP, LMAN2, LOC102724971, LPA, LRG1, LSM10, LTA4H, LTF, LUM, LYVE1, MAN1A1, MASP1, MASP2, MBL2, MCAM, MDH1, MINPP1, MMP9, MMRN1, MMRN2, MPO, MSN, MST1, MYH9, NEO1, NRP1, OLFM1, ORM1, ORM2, P4HB, PARK7, PCMT1, PCOLCE, PCSK9, PCYOX1, PDCD6, PDIA3, PDIA6, PEBP1, PEPD, PF4V1, PFN1, PGAM1, PGD, PGK1, PGLYRP2, PGM1, PI16, PIGR, PKM, PLEKHH1, PLG, PLTP, PNP, PON1, PON3, POSTN, PPBP, PPIA, PRDX1, PRDX2, PRDX5, PRDX6, PRG4, PRKCSH, PROC, PROCR, PROS1, PROZ, PSAP, PSMA1, PSMA2, PSMA6, PTGDS, PZP, QSOX1, RARRES2, RBP4, RNASE1, RNASE4, RNH1, RPS6KA3, RPSA, S100A11, S100A4, S100A8, S100A9, SAA1, SAA2, SAA4, SAE1, SELENOP, SELL, SERPINA1, SERPINA10, SERPINA3, SERPINA4, SERPINA5, SERPINA6, SERPINA7, SERPINB1, SERPINC1, SERPIND1, SERPINF1, SERPINF2, SERPING1, SFTPB, SH3BGRL3, SHBG, SLC2A1, SLC6A2, SLC6A20, SOD3, SPARC, SPARCL1, SPP2, ST3GAL6, STOM, STXBP5, TAGLN2, TF, TFRC, TGFBI, THBS1, THBS4, TIMP1, TKT, TLN1, TMEM198, TNC, TNXB, TPI1, TPM4, TREML1, TTR, TUBA4A, TUBB, TUBB4A, TXN, TYMP, UBA1, UTRN, VASN, VCAM1, VCL, VCP, VIM, VNN1, VTN, VWF, WDR1, YWHAB, YWHAE, YWHAG, YWHAQ, YWHAZ, ZGRF1, ZNF814
Column: mmc6.xlsx-Discovery_cohort-Unnamed_3
Caption: Supplemental Table S6

Genes (347): A1BG, A2M, ABCC4, ACTB, ADAMTS13, ADAMTSL4, ADGRF5, ADIPOQ, AFM, AGT, AHSG, ALB, ALCAM, ALDOA, ALDOB, ALDOC, AMBP, ANG, ANPEP, ANTXR2, AOC3, APCS, APMAP, APOA1, APOA2, APOA4, APOB, APOC1, APOC2, APOC3, APOC4, APOD, APOE, APOF, APOH, APOL1, APOM, ATRN, AZGP1, AZU1, B2M, B3GNT2, BCHE, BLTP2, BLVRB, BST1, BTD, C1QA, C1QB, C1QC, C1R, C1RL, C1S, C2, C3, C4A, C4B, C4BPA, C4BPB, C5, C6, C7, C8A, C8B, C8G, C9, CA1, CA2, CA6, CADM1, CALR, CAMP, CAT, CD109, CD14, CD163, CD44, CD5L, CDH1, CDH13, CDH5, CDH6, CDHR2, CETP, CFB, CFD, CFH, CFHR2, CFHR3, CFHR4, CFHR5, CFI, CFL1, CFP, CHI3L1, CHL1, CLEC3B, CLU, CNDP1, CNTFR, CNTN1, COG4, COL18A1, COL6A3, COLEC11, COMP, CP, CPB2, CPN1, CPN2, CR2, CRISP3, CRP, CRTAC1, CSF1R, CST3, CTBS, CTSD, CTSG, CTSS, DBH, DSG2, ECM1, EFEMP1, ELANE, ENO1, ENPP2, F10, F11, F12, F13A1, F13B, F2, F5, F7, F8, F9, FAH, FBLN1, FBLN5, FBN1, FCGBP, FCGR2A, FCGR3A, FCGR3B, FCN2, FCN3, FETUB, FGA, FGB, FGG, FLNA, FLT4, FN1, FSTL1, FUCA1, GALE, GAPDH, GC, GGH, GLIPR2, GP1BA, GP5, GPLD1, GPX3, GRN, GSN, GSR, GSTO1, H4C1, H6PD, HABP2, HBA1, HBB, HBD, HGFAC, HLA-A, HP, HPR, HPX, HRG, HSP90AA1, HSPA5, HSPG2, ICAM1, ICAM2, ICOSLG, IGF1, IGF2, IGFALS, IGFBP2, IGFBP3, IGFBP4, IGFBP6, IGL, IGLL1, IGLL5, IL1RAP, INHBC, ITIH1, ITIH2, ITIH3, ITIH4, ITLN1, JCHAIN, KIT, KLKB1, KNG1, KRT1, KRT10, KRT14, KRT16, KRT2, KRT5, KRT6A, KRT9, LAMP2, LBP, LCAT, LCN2, LCP1, LDHA, LDHB, LGALS3BP, LGALSL, LOC102723407, LOC102724971, LPA, LRG1, LTA4H, LTF, LUM, LYVE1, LYZ, MAN1A1, MAN2A1, MASP1, MASP2, MBL2, MCAM, MMP2, MMP9, MMRN1, MPO, MRC1, MSN, MST1, NID1, NRCAM, NRP1, OAF, OGN, OIT3, OLFM1, ORM1, ORM2, P4HB, PCOLCE, PCSK9, PCYOX1, PEPD, PF4, PFN1, PGD, PGLYRP2, PI16, PIGR, PKM, PLG, PLTP, PLXDC2, PON1, PON3, POSTN, PPBP, PPIA, PRDX1, PRDX2, PRG2, PRG4, PROC, PROCR, PROS1, PROZ, PRTN3, PTGDS, PTPRG, PTPRJ, PVR, PZP, QSOX1, RARRES2, RBP4, REG1A, RNASE1, RNASE4, S100A8, SAA1, SAA2, SAA4, SELENOP, SELL, SELP, SERPINA1, SERPINA10, SERPINA11, SERPINA3, SERPINA4, SERPINA5, SERPINA6, SERPINA7, SERPINC1, SERPIND1, SERPINF1, SERPINF2, SERPING1, SH3BGRL3, SHBG, SLPI, SOD2, SOD3, SPARC, SPP2, SVEP1, TAGLN2, TF, TFRC, TGFBI, THBS1, THBS4, TIMP1, TKT, TLN1, TNC, TNXB, TPM4, TREML1, TTR, TYMP, VASN, VCAM1, VCL, VIM, VTN, VWF, YWHAE, YWHAZ
Column: mmc7.xlsx-Sheet1-Unnamed_3
Caption: Supplemental Table S7

Paper: PMC10316086 (part 1 of 2)
